Paper: PMC12172992
Gene lists read by software from the paper's tables and supplementary files (Rummagene). Names were converted to human gene symbols, whatever the organism studied; row order is not kept.

Column: mmc1.pdf-7-Unnamed_1
Genes (19): SUZ12, FOXA1, EZH2, BCOR, RNF2, JARID2, ZNF354A, GFI1B, FOSL2, JUNB, GLIS3, JUND, ZNF302, SMARCA4, SS18, AURKB, BMI1, ZNF483, MED1

Column: mmc1.pdf-8-Unnamed_1
Genes (20): CBX5, EZH2, FOXA1, GFI1B, CASZ1, EPAS1, BMI1, ZNF274, ZNF780A, STAT3, ZNF57, ZNF582, RNF2, GATA3, SMC4, SP1, AURKB, ZNF483, ZNF484, ZNF354A

Column: mmc1.pdf-9-Unnamed_1
Genes (19): SMARCE1, AR, AURKB, JARID2, ZNF302, ZFP69, FOXA1, YBX1, SUZ12, GLIS3, RNF2, ZNF77, PCGF2, MED12, EZH2, ZNF114, MEF2C, ZNF749, CBX7

Column: mmc1.pdf-10-Gene
Genes (9): LUM, AURKB, NRK, GPR87, LPAR6, INCENP, FOXE1, GAPDH, GPRC5C
